Paper: PMC3431160
Gene lists read by software from the paper's tables and supplementary files (Rummagene). Names were converted to human gene symbols, whatever the organism studied; row order is not kept.

Column: v1.xml-TABLE_1-Human
Genes (18): PSMC6, PSMD4, PSMD9, PSMD1, PSMC2, PSMD5, PSMD11, PSMD14, PSMD7, PSMD2, PSMC1, PSMD6, PSMC4, PSMC5, PSMC3, PSMD8, PSMD3, ADRM1
